Gene lists read by software from the paper's tables and supplementary files (Rummagene). Names were converted to human gene symbols, whatever the organism studied; row order is not kept.

Genes (19): CAMK2B, KANSL1, GNAS, GREB1L, CTNND1, TBL1XR1, PBX1, FBXO11, BAP1, NF1, COL2A1, CSNK2B, CIC, WDFY3, TLK2, FLT4, THRA, SIN3A, SYNGAP1
Column: 13073_2022_1087_MOESM4_ESM.xlsx-Table_S3-Unnamed_7; 13073_2022_1087_MOESM4_ESM.xlsx-Table_S3-Unnamed_10
Caption: are consistent with other measures of constraint previously described at bovine and human branchpoints [**4**]  Additional file 4. Table S3. Experimentally validated branchpoints

Genes (24): KMT2D, CHD8, USP7, PRR12, KIF11, NIPBL, MEIS2, MYT1L, ITPR1, SPTBN1, TAOK1, ARID1A, PPP1R12A, TLK2, CTNNB1, KANSL1, PHIP, CCDC78, FBXO11, WDR26, NSD2, NFIB, KAT6B, MBD5
Column: 13073_2022_1087_MOESM3_ESM.xlsx-Table_S2-Unnamed_8
Caption: that gene. Excluding any participants whose case was already solved through 100KGP, we identified **3**  Additional file 3. Table S2. Candidate variants

Genes (137): ANKRD17, SNAP25, PIEZO2, CHD7, DSG1, CHD2, SETD2, ARHGAP31, FTL, CLTC, NRXN2, SETD5, FOXP1, PHIP, COL4A3, ATP1A2, SOX6, THRA, PBX1, STAG1, MYT1L, CHD4, KMT2D, WDFY3, ANKRD11, ODC1, MBD5, PPP1R12A, SYNGAP1, HNF4A, TLK2, SCN2A, CUL3, WAC, CAMK2B, GATA6, KIF11, SCAF4, DYRK1A, SPTBN1, SMARCA4, ARID1A, BICRA, PPM1D, RB1, NSD1, LDLR, GNAO1, TAOK1, CTNNB1, EBF3, NAA15, STXBP1, HNRNPK, TET3, COL5A1, IMPG2, NOVA2, NIPBL, GREB1L, ZNF462, CSNK2B, TSC2, CHD8, CTNND1, MEF2C, GIGYF1, POLR1D, FGF14, IGF1R, MEIS2, KMT2E, NDUFS2, PRRT2, ARID1B, EFTUD2, NF1, CREBBP, GLI2, TCOF1, KRIT1, SRRM2, CIC, ARID2, LRP5, NFIB, SMARCC2, STK11, PUF60, FBXO11, BCL11A, MYRF, COPB2, JAG1, TCF4, RPL11, KDM5B, NKX2-5, CACNA1G, USP7, SRCAP, ARFGEF1, NR2F1, WDR26, PIKFYVE, COL2A1, KANSL1, RAD21, TCF7L2, FLT4, GRIN2B, KMT2A, TBL1XR1, ANKH, CTBP1, NSD2, ADAR, ZMYM2, CEP85L, SMAD3, FOXP2, KDM4B, MED13L, QRICH1, HNRNPU, PMS2, GATA3, SATB2, GNAS, BAP1, SIN3A, CTNND2, PAX8, KMT2B, FGFR1, TRIP12, SLC6A1
Column: 13073_2022_1087_MOESM2_ESM.xlsx-Table_S1-Unnamed_10; 13073_2022_1087_MOESM2_ESM.xlsx-Table_S1-Unnamed_13
Caption: We interrogated a set of 870,559 DNVs in 1**2**  Additional file 2. Table S1. Prioritised variants

Genes (7): PHIP, USP7, KAT6B, TAOK1, PPP1R12A, TLK2, ARID1A
Column: 13073_2022_Article_1087.nxml--Symbol
Caption: DNVs. RT-PCR was used to characterise the splicing impact of each variant (Additional file **1**)  Diagnostic outcomes for seven individuals after clinical and functional characterisation of the splicing variant. Five individuals underwent RNA studies, of which four received a new diagnosis. In two additional individuals, a diagnosis was reached without the need for RNA studies. In total, a new diagnosis was confirmed for six individuals. Note that the given HPO terms are “abstracted” (see the “Methods” section) to protect confidentiality. *In participants 83 and 94, a new diagnosis was reached without the need for functional evaluation. **This exit questionnaire outcome was updated after the participant was identified by this study. DS_any: the probability that the variant has any impact on splicing (see the “Methods” section). DS_max: the maximum SpliceAI delta score of the variant. DS_max_type: the predicted splicing impact with the maximum delta score (DS_DL = donor loss, DS_DG = donor gain, DS_AL = acceptor loss, DS_AG = acceptor gain)ARID1AKAT6BTLK2USP7PHIPTAOK1PPP1R12A

Paper: PMC9327385
